Paper: PMC2567345
Gene lists read by software from the paper's tables and supplementary files (Rummagene). Names were converted to human gene symbols, whatever the organism studied; row order is not kept.

Column: 1476-4598-7-75.nxml--Gene
Caption: 0.5 μmol/L of each forward and reverse primer. Triplicate reactions were incubated in an RG-**3**  The primer sequences and annealing temperatures for qRT-PCRAPCCDKN2AHMBSID4MGMTRBP1RUNX3SFRP1TIMP3TMEFF2
Genes (10): RBP1, TIMP3, CDKN2A, TMEFF2, MGMT, APC, RUNX3, ID4, SFRP1, HMBS
